Paper: PMC8718743
Source: Rummagene, which extracts columns of genes from supplementary tables. Genes are given as human symbols even where the study used another organism, and not in the table's order.

Column: mmc2.xlsx-SK_cohort-Protein
Genes (89): ALCAM, APOA1, APOA4, APOC1, APOC3, APOD, APOE, ATRN, BLVRB, BTD, CD14, CD248, CD5L, CLSTN1, CNDP1, CNTN1, COMP, CPN2, CR2, CYP21A2, DPP4, DSG2, ECM1, EFEMP1, FBLN1, FCGBP, FCN3, FLNA, GP1BA, GP5, GPX3, HABP2, HGFAC, HYOU1, ICAM1, IGF2, IGFBP3, IGFBP5, IGFBP6, IGLL5, LAMP1, LBP, LCAT, LDHA, LPA, LRP1, LUM, MASP1, MASP2, MBL2, MCAM, MEGF8, MMP2, MMP9, MYOC, NCAM1, NCAM2, NID1, OMD, ORM1, PCSK9, PEPD, PI16, PIGR, PLEK, PON1, POSTN, PRDX2, PRG4, PROCR, PROS1, PTGDS, PTPRG, QSOX1, S100A8, S100A9, SCN2A, SELL, SHBG, SPP2, THBS4, TLN1, TNXB, TPM4, VASN, VCAM1, VNN1, VWF, ZYX

Column: mmc2.xlsx-WIHS_cohort-Protein
Genes (85): ALCAM, APOA1, APOA4, APOC1, APOC3, APOD, APOE, ATRN, BLVRB, BTD, CD14, CD248, CD5L, CLSTN1, CNDP1, CNTN1, COMP, CPN2, CR2, CYP21A2, DPP4, DSG2, ECM1, EFEMP1, FBLN1, FCGBP, FCN3, GP1BA, GP5, GPX3, HABP2, HGFAC, HYOU1, ICAM1, IGFBP3, IGFBP6, IGLL5, LAMP1, LBP, LCAT, LDHA, LPA, LRP1, LUM, MASP1, MASP2, MBL2, MCAM, MEGF8, MMP2, MMP9, MYOC, NCAM1, NCAM2, NID1, OMD, ORM1, PCSK9, PEPD, PI16, PIGR, PLEK, PON1, POSTN, PRDX2, PRG4, PROCR, PROS1, PTGDS, PTPRG, QSOX1, S100A8, S100A9, SCN2A, SELL, SHBG, SPP2, THBS4, TLN1, TNXB, TPM4, VASN, VCAM1, VNN1, VWF

Column: mmc3.xlsx-Sheet1-Protein
Genes (32): ALCAM, APOA1, APOA4, CD14, CD248, CLSTN1, CNTN1, CPN2, DPP4, DSG2, GP1BA, HYOU1, ICAM1, LAMP1, LBP, LCAT, LRP1, LUM, MEGF8, MMP2, MYOC, NCAM2, NID1, ORM1, PIGR, PON1, S100A8, S100A9, SELL, VASN, VCAM1, VWF

Column: mmc3.xlsx-Sheet1-Gene_Name
Genes (49): ALCAM, ANPEP, APOA1, APOA4, C7, CACNA2D1, CAT, CD14, CD248, CLSTN1, CNTN1, COLEC11, CPN1, CPN2, CPQ, DSG2, FUCA2, GP1BA, HYOU1, ICAM1, LAMP1, LBP, LCAT, LCP1, LGALS3BP, LILRA3, LRG1, LRP1, LUM, MEGF8, MINPP1, MMP2, MYOC, NCAM2, NID1, ORM1, PCOLCE, PGLYRP2, PIGR, PNP, PON1, RTN4RL2, S100A8, S100A9, SECTM1, SELL, VASN, VCAM1, VWF
